Paper: PMC13712789
Source: Rummagene, which extracts columns of genes from supplementary tables. Genes are given as human symbols even where the study used another organism, and not in the table's order.

Column: v1.xml-TABLE_1-Gene
Genes (11): ADAM9, MMP2, MMP9, ADAM10, PGK1, ADAM8, GAPDH, ADAM17, MMP14, ADAM12, PPIA

Column: jvi.01150-26-s0002.xlsx-Table_S2_All_194_DEGs-Unnamed_1
Genes (173): CEACAM6, GBP4, NCALD, CPS1, KRT16, DNER, EPHA7, PORCN, CCN4, NTS, KCNE4, PPARGC1A, HOXD13, CAVIN3, ZNF608, ARMCX4, TYRP1, FAM110C, BMP5, IFI16, INHBA, ALDH3A1, PXDN, HLA-DRA, TTC6, WNT7A, FPR1, MYEOV, SPINK6, INTS6L, KLHDC9, CCL20, SVEP1, CP, PCDH7, LAMA4, CRACDL, CDC42BPG, PYCARD, CYP19A1, CRISPLD2, EMILIN2, VSTM4, MUC2, SLC16A7, TMEM37, MMP16, TRPS1, DCLK1, PRR15, DAAM2, SOX2, RBP1, THY1, ANKRD30A, GLRB, CRISPLD1, RHBDL2, LOC102723475, PTPRD, LCN2, PRSS3, REEP2, SH2B3, TM4SF4, FGF5, MMP2, NLRP3, ARHGAP31, GJB3, LOC124900467, CA2, PLXDC2, FN3K, SLITRK6, CNTNAP3C, GPX2, PLPP4, ADAM17, RUNX3, GRIK2, EMB, GPR37, FLNC, ZNF365, ASIC2, COL11A1, FCGBP, C1orf116, PDCD1LG2, FGB, GBP1, MX2, CD74, ADAMTS9, CDH6, IGFBP7, IFI44L, PAPLN, CTNNA2, SLC16A6, SLC2A12, KLHDC7A, CEACAM5, EDIL3, IL6, F2RL2, PNMA8A, IQGAP2, GREM1, LONRF3, RAB42, TP63, FHDC1, PTPRN, WNT5A, PABPC4L, C3AR1, PID1, ZNF44, ANGPT1, SLFN13, ITGA10, TRIM67, FILIP1, GNG2, MUC5AC, EVI2B, MMP7, PITX2, UGT8, SLC52A1, RASGRF2, MUC5B, UPK1B, EVI2A, SCEL, COPZ2, WIPF3, GASK1B, UGT1A8, GRAMD2B, SMIM11, CDH19, HLA-DPA1, ADGRL3, TRIM22, ITGB3, UNC5D, AGT, SDC2, MARK1, FOXA1, MYL9, HHIP, SP140, MMP25, VCAM1, MUC4, FPR2, DPYSL3, CES1, ZNF426, PRSS35, SNAI2, PCDH10, ITGA1, RAC2, NCCRP1, LGR6, CYRIA, CIITA, MCAM
